Gene lists read by software from the paper's tables and supplementary files (Rummagene). Names were converted to human gene symbols, whatever the organism studied; row order is not kept.

Genes (16): ATP5MF COX5A COX6A1 HK1 HK2 LDHA MYC NDUFA11 NDUFS6 PDK1 PKM SIRT1 TFAM TIMM17A UQCR10 UQCR11
Column: 12967_2022_3447_MOESM2_ESM.docx-0-Gene
Caption: #74104 as per the manufacturer’s protocol. Maxima first strand cDNA synthesis kit (Thermo Fisher, #K164**2**)  Additional file 2: Table S1. qRT-primer sequences. Table S2. Primers for mitochondrial DNA (mtDNA) content

Paper: PMC9153190
